Paper: PMC7072725
Gene lists read by software from the paper's tables and supplementary files (Rummagene). Names were converted to human gene symbols, whatever the organism studied; row order is not kept.

Column: ijms-21-01204.nxml--Mutated_Gene_and_Its_Locus
Caption: 0.01, log2 fold change (FC)> 2.5). The results are presented in Table 3 and **Table 4**  Selected up-regulated (bold X) and down-regulated (italic X) genes, with log2 FC > 2.5 in different types of MPS relative to control cells (HDFa), which are characterized with severe changes in expression in at least two different types of MPS. Detailed statistical analysis is shown in Tables S2–S12ICOL8A2CAPGCLUADAMTSL1POSTNMFAP5PCOLCE2MFGE8FAM167ANR2F2CDH2TENM3MN1PFN1OXTRMT1XAC004556.1NOTCH3LY6KSERPINB7ENPP2CLEC2BSERPINB2SNHG5CTSCPTGDSPTGS1COL18A1TRPV2KREMEN1WISP2TNFRSF11BEPDR1HOXB6HOXB5RPL10
Genes (11): NAGLU, ARSB, GNS, SGSH, IDS, HGSNAT, GUSB, GALNS, IDUA, GLB1, HYAL1
